Gene lists read by software from the paper's tables and supplementary files (Rummagene). Names were converted to human gene symbols, whatever the organism studied; row order is not kept.

Genes (9): EGFR, ANGPT1, STK38, PLPPR4, STXBP6, ME1, RGCC, CYSTM1, SNTG1
Column: main.nxml-Table_2-Gene_symbol

Paper: PMC12878125
